Paper: PMC12604824
Source: Rummagene, which extracts columns of genes from supplementary tables. Genes are given as human symbols even where the study used another organism, and not in the table's order.

Column: Table1.xlsx-Table_1_1-id
Genes (92): AKAP12 AREG ARPP21 BACH2 BHLHE40 BLNK CCL20 CCN2 CD19 CD24 CD79B CHST15 CLC CMTM8 CSGALNACT1 CTSG CXCR4 DDIT4 DEFA1 DEPP1 DLK1 DNTT DPP10 DUSP26 EBF1 EGR3 ELANE FAM43A FCMR GIMAP6 GNPDA1 GPR176 GPR183 HBA1 HBG1 HHIP HLA-DRB4 HMHB1 ID2 IER3 IFI27 IFI44L IFIT1 IFITM1 IGLL1 IL7R IRF8 ISG20 KCNK5 LDLRAD4 LEF1 LRIG1 MAFF MAMDC2 METRNL MME MS4A3 MYLK NIBAN3 NID2 NPTX2 NPY NR4A2 NR4A3 OR7A5 P2RY14 PABPC4L PAG1 PAX5 PCDH9 PDE4B PLAUR PPP1R16B PRG2 PTH2R RAG1 RAG2 RGS1 RUBCNL SCN3A SERPINB2 SH2D4B SHISA2 SKIL SLC16A14 SMAD7 TP53INP1 TREM1 UHRF1 VPREB1 VPREB3 ZC3H12D
